Paper: PMC7195394
Gene lists read by software from the paper's tables and supplementary files (Rummagene). Names were converted to human gene symbols, whatever the organism studied; row order is not kept.

Column: 41408_2020_315_MOESM3_ESM.xlsx-Supp3-Unnamed_1
Caption: copy number of mtDNA genomes, we obtained far greater mtDNA genome coverage (normals: median 2**1**)  Supplementary Table
Genes (12): MT-CYB, MT-ATP6, MT-ND2, MT-CO2, MT-ND3, MT-CO1, MT-ND6, MT-ND4, MT-CO3, MT-ND5, MT-ND1, MT-ATP8

Column: 41408_2020_315_MOESM3_ESM.xlsx-Supp4-Unnamed_1
Caption: copy number of mtDNA genomes, we obtained far greater mtDNA genome coverage (normals: median 2**1**)  Supplementary Table
Genes (11): MT-ND5, MT-ND2, MT-ND6, MT-CO2, MT-ND4, MT-ND1, MT-ND3, MT-CO1, MT-CO3, MT-ATP6, MT-CYB

Column: 41408_2020_315_MOESM3_ESM.xlsx-Supp5-Unnamed_5
Caption: copy number of mtDNA genomes, we obtained far greater mtDNA genome coverage (normals: median 2**1**)  Supplementary Table
Genes (7): MT-CYB, MT-ND3, MT-ND2, MT-CO3, MT-ND6, MT-ND5, MT-ND4

Column: 41408_2020_315_MOESM3_ESM.xlsx-Supp5-Unnamed_6
Caption: copy number of mtDNA genomes, we obtained far greater mtDNA genome coverage (normals: median 2**1**)  Supplementary Table
Genes (8): RAB4A, FOXK1, SPAG16, CENPP, ST8SIA1, MGAT5, CNGB3, CNTN5
